Paper: PMC10824404
Source: Rummagene, which extracts columns of genes from supplementary tables. Genes are given as human symbols even where the study used another organism, and not in the table's order.

Column: ja3c11205_si_002.pdf-12-C2; ja3c11205_si_002.pdf-18-C2
Genes (5): C5 C7 C3 C2 C4A

Column: ja3c11205_si_002.pdf-14-C6
Genes (5): C9 C7 C12orf57 C6 C5

Column: ja3c11205_si_002.pdf-16-C2; ja3c11205_si_002.pdf-25-N1
Genes (7): C2 C6 C9 C7 C3 C4A C5

Column: ja3c11205_si_002.pdf-18-C1
Genes (5): C7 C6 C4A RLN2 C3

Column: ja3c11205_si_002.pdf-25-C1
Genes (6): C3 C5 C6 C2 C7 C4A
